Paper: PMC6360252
Gene lists read by software from the paper's tables and supplementary files (Rummagene). Names were converted to human gene symbols, whatever the organism studied; row order is not kept.

Column: main.nxml--Gene
Caption: transcripts that were shared with AOM/DSS tumors (Figure 2C), we selected 50 novel transcripts (**Table 1**)  DE Transcripts in FOXO3 KO Colon Similarly Up- and Down-Regulated in Tumors (AOM/DSS)SGSM3FAM103A1ZBED6MCPT4CFDADIPOQLEPCPA3ARFIP1S100A8aAMD1RBM12MOAP1CHSY3KLF12WNT16UPRTLCORSYNE3PAPLNCBLLMBRD2LNPEPNT5C1AATP7ACCDC85CPCOLCE2SLFN5SAMD12ITGA2EXPH5PM20D2PTAR1VPS13CADAMTS12TCHHXKR4MIA2PDPRPCDHGC3IGFBP3aSTON2ADAMTS3ARSBTNKSSERPINA3SLC25A30SNX29WDFY2LPAR5LENEPUSP9YDDX54UGT1A4LIPFRPGRIP1RPL41CES3RAB33ARGS1NTAN1UGT1A1UGT2B17MFSD9SPDYASLC17A1CFAP52DPPA5NR1I3SERPINC1CDATATNLRP9GDPD2NEK3CCDC62ST8SIA5CHKBIL5RARPL10ARPS13PIGHLINGO4CCDC152RSRP1ALS2CLB3GAT2Aph1cCYP2C44GALSUN3FTH1PLSCR4TCF7L2PNPRHBDL1ARGLU1GSDMCOOEPAQP8
Genes (97): RSRP1, SERPINA3, MIA2, SLFN5, ARGLU1, B3GAT2, PAPLN, CDA, PCDHGC3, SLC25A30, TNKS, DDX54, RAB33A, ZBED6, ADAMTS3, LCOR, WNT16, RHBDL1, CCDC62, CBL, MOAP1, SLC17A1, RPL41, GAL, ITGA2, CES3, SNX29, LPAR5, LINGO4, RPGRIP1, WDFY2, PCOLCE2, USP9Y, CFAP52, PLSCR4, IL5RA, CCDC152, SPDYA, CHKB, PNP, TCHH, NR1I3, DPPA5, RPL10A, LENEP, ADIPOQ, LNPEP, RGS1, GSDMC, ARSB, XKR4, RAMAC, ARFIP1, UGT2B17, NLRP9, SLC67A2, FTH1, CCDC85C, RPS13, ST8SIA5, NEK3, AQP8, UGT1A1, IGFBP3, ATP7A, UGT1A4, VPS13C, RBM12, SYNE3, SUN3, PIGH, CHSY3, PTAR1, LIPF, UPRT, EXPH5, PDPR, SGSM3, TAT, PM20D2, TCF7L2, CPA3, S100A8, STON2, LMBRD2, SERPINC1, LEP, ALS2CL, NT5C1A, SAMD12, NTAN1, CFD, AMD1, OOEP, ADAMTS12, KLF12, GDPD2
